Gene lists read by software from the paper's tables and supplementary files (Rummagene). Names were converted to human gene symbols, whatever the organism studied; row order is not kept.

Genes (22): CD209, CTSS, CTSW, DCTN5, DHFR, ENTPD1, EP300, ERAP1, ERAP2, FAM167A, FCGR2B, FCGR3B, FPR1, GPLD1, ITGB2, KYAT3, LYZ, OAS1, PDCD1, TREX1, VAMP3, VAMP8
Column: media-1.xlsx-S1-Unnamed_5; media-1.xlsx-S1-Unnamed_6

Genes (45): ALOX5AP, BTN3A2, C3AR1, CD209, CD274, COX17, CPVL, CTLA4, CTSS, CTSW, DBNDD1, DCK, DCTN5, DHFR, DYNLT1, ENTPD1, EP300, ERAP1, ERAP2, FAM167A, FAM216A, FCGR2B, FCGR3B, FPR1, GGH, GNPTAB, GPLD1, GSTCD, IFIT1, ITGB2, KLRD1, KYAT3, LNPEP, LYZ, MARCHF1, MRTO4, OAS1, PDCD1, PSMD11, SH3BP5L, SIGLEC5, TPRKB, TREX1, VAMP3, VAMP8
Column: media-1.xlsx-S2-Unnamed_12

Paper: PMC10827124
